Paper: PMC4422524
Gene lists read by software from the paper's tables and supplementary files (Rummagene). Names were converted to human gene symbols, whatever the organism studied; row order is not kept.

Column: pone.0125273.s002.docx-0-Gene_n_59
Caption: to be in the final list for genotyping by the current study (listed in **S2 Table**)  Atopy-related immunologic candidate genes/SNPs identified in the literature (see S1 Table) and subsequently selected (retained) for genotyping based on preliminary GWAS findings using pancreas cancer dbGaP datasets (n = 59 genes, 152 SNPs).(DOCX)  Click here for additional data file
Genes (58): CLEC16A HLA-DQA2 KIT PIK3AP1 IL13 KIRREL3 NETO1 TMEM108 SPINK5 IL13RA2 TBX21 PDE4D IL13RA1 TAP1 IL10 NFATC2 IL33R HAVCR2 ICOS IKZF2 FCER1G LRP1B FLG LTC4S IL17RB TMEM232 SEMA6A IL4R IL25 FCER1A PRNP ORMDL3 EPX HRH1 RORA MYB TRB NOD1 CSF2 PHF11 STAT4 IL1B STAT1 HLA-A GLI3 NOS3 TLR4 SH2B3 CCL18 DENND1B IL7R NFATC1 NPSR1 TGFBR2 TGFB2 TRA TLR6 DPP10

Column: pone.0125273.s001.docx-0-Genes_associated_with_atopy_in_observational_epidemiologic_studies_-_GWAS
Caption: assessed immunologic variants, and a few papers about the pathophysiology of atopy (listed in **S1 Table**)  Immunologic candidate genes identified in the literature as being involved in atopic diseases such as allergies and asthma (n = 183 genes).(DOCX)  Click here for additional data file
Genes (174): LRP1B OAT TMEM232 ORMDL3 PYHIN1 HAPSTR1 KITLG TGFB2 TSLP CSF1R NETO1 CCL3 IL21 EPS15 HRH4 HAVCR2 ABL2 LTC4S CCR3 CHI3L1 ADRB2 PTGS2 IL13RA2 ANKRD46 SMAD3 IL4R IL2RB SNX10 IL33R TGFBR1 KIRREL3 CTLA4 FCER1A NFATC3 CCL11 NFATC2 IL27 RTP2 FNDC3A TGFBR2 GSTT1 CYSLTR2 CRLF2 DNAH5 IL12RB2 SEMA6A IL9 CCL22 CA10 CCL26 TLR2 TNF ICOS HLA-G TRB NFATC1 IL2 KCNJ2 NOS1 IL17RB IL17A HLA-A EDN1 IL6 TMEM108 TRA TGFB3 CD86 STAT1 IL5RA TAP1 SLC22A5 IL25 NFATC4 IL13RA1 ADRA1B LTB4R ENTPD6 CD28 GATA2 PRNP GFRA2 TBX21 PTGDR SPINK5 IL33 IL22 GNA13 PDE4D IFNG IL18 CCR4 CCR2 CD14 NFKB1 CLEC16A IL21R RORA UBXN2B CCL18 RAD50 FLG HRH1 NOD1 TBXA2R HAVCR1 EPX TNFSF4 NOS2 ADAM33 CD80 KIT CSF2 TNFRSF4 HLA-DRB1 MAF GATA3 IL5 WDR36 MS4A2 GSTP1 IL1A SCGB1A1 GLI3 PRG2 CSF2RB FCGR2A DENND1B LTA SLC25A46 NFKB2 PTGDR2 NPSR1 FCER1G IL4 TLR4 NOS3 TGFB1 DPP10 VCAM1 CCL17 MYB HLA-DQB1 IL7R SH2B3 TLR6 MTHFR CMA1 SOCS1 PIK3AP1 HLA-DQA2 DNAJC6 MRPL4 P2RX7 ICAM1 STAT4 C3 CCL5 GSTM1 PHF11 IL13 FCER2 FOXP3 IL10 FOXJ1 HLA-DQA1 IL12RB1 IL1B CD40LG TLE4 IKZF2 C5 STK35 STAT6
